Source: Rummagene, which extracts columns of genes from supplementary tables. Genes are given as human symbols even where the study used another organism, and not in the table's order.

Genes (647): ARHGAP11A PHF3 NOP14 TOMM70 WDR7 ABHD18 RRS1 CCDC68 RBL2 RELCH FGFR3 TPM3 PXMP4 SLC25A44 THAP5 NDC1 CATSPERG PLA2G15 PCNA LRRC8E PDK3 NDFIP2 RORA SLC19A2 DOCK8 BTF3L4 SYCP1 HSD17B12 CNKSR3 SNX18 SETDB2 SORT1 ZBTB8A AIF1 OGA CDT1 FAM204A USP30 MLLT6 ABCA7 HEATR3 SMC4 GJA1 EEF2K BAK1 SLC11A2 DPM1 HIBADH KIFC1 KDSR ATP5MC1 PAWR TMED4 MAP7D1 SPTBN1 SEC24A PHF21A SLC41A2 C4BPA DGKH SNX12 SMAD2 TFAM DHX9 DHRS11 NDUFA12 ZBTB34 STX6 CCNB2 RAB7B TAF11 ZNF470 SERPINB1 ERBB4 JAK1 EMG1 ESYT1 KLK12 RSU1 SEMA3G PPIA CEMIP BTG3 MLLT10 SPRY4 GIGYF1 YAE1 TCP1 AKAP7 PANX2 CAPNS1 CNOT9 ADAM10 DSC3 GSPT1 KIF1C SEPTIN11 PLOD3 DNAH10 SYNGR2 SLIRP LRRC58 MASTL ARL4A GLT8D1 TWNK NFU1 ALKBH5 PTPN11 PLA2G4F RHBDD1 MID1IP1 TTN FAM20C SPART MRPL18 RAN HECA CANX AKR7A2 MSL1 SUOX OTULIN JAKMIP3 RBM25 SORBS1 CANT1 SATB2 SWT1 ENTREP1 IKZF2 DENND5B SMARCA2 CKS1B ADI1 UFD1 CTSD DYNC1H1 MAPRE2 PTPMT1 ATP5F1C TMEM86A RAP1A MYH14 INTS6 DCLK2 MTCH2 SLC25A3 MGAT4B FUS OGT GHITM MGAT5 RTRAF ZNF184 SLC25A10 UQCC3 TNFAIP1 PIGH CHD1L DCTPP1 GCLM ADK IQSEC1 SELENOF NDUFB5 ITGA5 CBFA2T2 POLE3 LRP1 RCAN3 PODXL TRIM33 HNRNPF DACT1 RAB3D CHP1 MIX23 UBALD2 CYP2R1 KIAA0753 B3GNT2 LARP7 TOMM40 BIRC5 SIPA1L1 GCA AAR2 GNB2 ANXA5 RAB24 CKAP4 KIF3A DNAH9 CCNT2 HMGN2 RFWD3 BCAR1 RNF157 STYX ACAA2 HIP1R SLC22A5 VEZT MARCHF5 SLC20A2 ATXN3 PKD1 KIDINS220 MAP4K4 HYCC1 ARL14EP DARS2 DIP2B ILF2 FRAT2 MYBL1 PDSS1 TMEM115 GSR PLEKHG2 HDAC5 RDX NOS3 P2RY2 EIF2AK1 PACS1 ANK2 BSDC1 ZNF674 METAP1 TGFBR3 DNAJC10 PPP3CB DYNLRB1 PI4K2B PPP5C MYRF RAB3IL1 EGLN1 PDHA1 HPRT1 TIMM50 PPRC1 APOE APAF1 MYBBP1A RAB32 INPP5F HSPA12A SLC26A6 ARHGAP33 PIH1D1 NSUN2 PRKCA ACTN1 PI4KA PNPT1 C1QBP FAM3C EDEM1 EXOC1 TNKS2 KLHL8 GPRC5B INTS3 SLC25A5 SDF2L1 ZNF703 RANBP1 RPN1 PARP4 MYEF2 KANSL3 RWDD1 DENND4A UQCRC2 GGCX NAA50 DKKL1 FGFR2 MRPS30 CDCA8 ERC1 REXO2 PFKL LARP4 CALCOCO1 MARK4 CDC6 ARHGEF16 FAAH MARCKSL1 UBE2S PPP1R12B GABBR1 TXN COLGALT1 PPM1H MICU3 DIAPH2 HMGB3 VPS33B CMC2 HOOK2 USP36 GTPBP2 BBX LAMC3 CD109 TMEM109 PA2G4 PTMS NME2 BCL2L11 NDUFB6 SLC7A5 DUSP10 OSBPL1A TMED8 PHKA1 RAB3B MSN TBCA MARF1 E2F8 GRAMD2B PHF11 GINM1 DDHD2 POLD2 RAB21 SRD5A1 TNFRSF19 MSH2 TASOR TTI2 CERS3 ATOSA HSD17B10 ARF1 IRF2BP2 CAP1 ARID2 DDOST GATA2 MRPS23 YPEL3 GPD1L ATP5MC3 ANKRD52 ATP5ME TTK MIA3 ZNF260 MRPS12 CRABP2 MTA2 RNF103 HNRNPK CBLL1 UACA FAM81A H2AZ1 MOSMO LRIG1 EVI5 OPTN SPIRE1 PHOSPHO1 LACC1 BRD9 DOCK5 UPRT ENGASE MTA3 PPM1F RDH11 SLC35A4 HNRNPA3 IPMK RTL6 DOP1A ENOPH1 METAP2 DBT PKP4 JADE1 LMNB1 NUMB RAB38 EIF4E3 EIF2B5 R3HDM4 GINS3 ZBTB2 UQCRQ UNC119B PTGS2 PANK1 FEZ1 RHOG RAB3GAP2 SPNS1 STAT5B TFRC MSH3 XPC SRM PLRG1 NASP SVIL MAD2L1 GRK2 SFPQ ZIM2 MBNL1 UBE2I FAM185A LMAN2 WDR48 TBC1D16 FURIN LARP1B BCLAF1 PRTG CPXM1 CLIC6 ZDHHC9 UQCRC1 CPPED1 HIGD1A VCPIP1 GADD45B SLC12A6 HSPH1 PREP XRN1 MAP1B GAR1 TMEM65 MSX2 CHCHD4 MYL6 SYNE2 TOPBP1 NHERF1 TMEM165 NOP53 KIF13A ZCCHC14 ATIC STXBP3 CHERP KIF11 ELF3 TSR2 RIPOR1 NFKB1 SAR1A PGBD5 LAT TRAM2 ZNF644 ZNF792 SETDB1 PRELID1 LASP1 B4GALNT3 VIM TMCC3 TMBIM1 PPDPF EIF4H PRRG4 SMG1 METTL2A KATNBL1 KCTD6 FBLIM1 MTFR1L RRP1B FYB1 LDHA PQBP1 AQP9 TENT2 STS GPI ESCO2 CITED4 ABTB1 SRSF5 FTSJ3 DPPA2 IL17RD TBC1D2 ECPAS TXLNA ZNF114 PROS1 ODAD3 ESRRG ADAMTS9 MRPS22 BTBD1 SLC39A1 RNF19A ALAS1 CEBPD NDUFAF4 TGFBR1 TXNDC11 TEP1 ABHD17C ARHGEF5 CD47 S100A10 SCOC UBE2M COL4A1 NME6 EZH1 SLC19A3 GLA BZW1 CHRM2 EI24 SCAMP2 CD81 UBE4B FBXW7 MPP1 CEP68 TOMM5 SART1 SLC3A1 LITAF ENPP4 PRKD2 KPNB1 TIMM21 AGPS KMT2D MAN1A2 KYAT1 DDX18 NID1 NRP1 FGF2 ATP5MG RPRD1B GADD45GIP1 STK36 RSL24D1 MATCAP2 PNPLA6 GABPA DLGAP5 RANGAP1 PEPD SSB ARID3B NAV2 ARL8B ECE1 MGMT NOSTRIN NCOA3 RHOB MGST3 DUT TIMM8B ALCAM NTPCR FHL3 DUSP11 TPBG IDH3A USP42 DYNC1I2 UBASH3B EEIG2 RNF122 METTL21A OXR1 IVL RASAL2 ACYP1 MAPK6 RCAN1 DEF8 SNX8 MYC WSB2 SH3BGRL3 ATP5PD EIF4A1 CHMP2B SLC46A1 RPAP2 TRIO PPP1CC ZNF33B MRPL15 FYCO1 TMEM268 GPR160 SEC23A SMC2 EBNA1BP2 GTF3C3 TUBB4A MAGI1 AOPEP ZNF764 HERC5 NEDD4L ATP6V0A4 MESD BRMS1L CLTA CARNMT1 NUDT3 TMED10 ABCC2 PHLDA3 ANO5 RCN2 NDUFA2 ZBTB38 RMND5B CTDSP2 PLA2G4A MRPL10 COPZ1 STAT5A ANXA7 ACTR2 FAF1 MARCHF8 POLR2E TSR1 DHRS4 ACSL6 MPZL1 AP1B1
Column: 40104_2021_672_MOESM6_ESM.xlsx-Table_S10_Venn_Diagram_Symbol-710_Elements_only_in_VIT_CO

Genes (75): MBNL2 MTHFD1L CAT MOB3B CCN2 STK17A TM9SF2 ACO1 GATA3 UPP1 KITLG TXNDC16 MADD PAPSS1 PALLD CPLANE1 DAG1 PIM3 CENPF RUNX1T1 PITPNM1 PDGFA FGD6 UBTFL1 GABARAPL1 GRHL1 RDH13 FAM131C KNL1 PFKFB2 SAMD4B RRAS2 CACNA1E CACNB2 CCN1 ADAMTS1 DRAP1 FLNA PLK3 DUSP5 PRUNE2 ATP1B1 CLN8 ULK1 PLOD1 OTUD1 HAVCR1 SUCLA2 AMER1 IL6 SAT1 NUPR1 HACD2 SEPTIN9 EPHA4 VAMP8 SLC17A5 TFE3 PRR13 FOSL1 APOA2 CYB5A DUSP14 MCOLN2 RUSC2 ATP6V1A GPAM GALNT7 OTX2 ERP44 STAT3 COQ7 GDI1 MAP1A STK40
Column: 40104_2021_672_MOESM6_ESM.xlsx-Table_S10_Venn_Diagram_Symbol-89_Elements_only_in_VIT_IVC

Genes (162): CREBRF ACER2 ATP2C2 AKAP7 FOXA2 ANXA8 CALD1 CMTM6 MYC EEIG2 PLEKHB1 ZNF385D ZC3HAV1 ST6GAL1 PAIP1 DNAJC10 PGAP1 ACACA UBA3 MSMO1 SNRNP40 HTR2B MRPL15 AMT TGFB1 PCOLCE2 CFL2 SRXN1 F3 METAP1 ENPP4 ANKRD33B NSD1 BICC1 CLDN6 RENBP RAPGEF1 GSS GCNT3 TRIM21 PMCH ITGB1BP2 DGKA RGS2 ID4 GOLM1 DGKE GPAM RBL1 KLHL41 PAQR8 BARHL2 ITGA2 KCNE1 DHCR24 RGS20 DUSP6 TXNDC16 ADO HOOK1 NKAIN2 SLC2A12 ZMAT3 SLC37A2 ANGEL2 SYTL4 THG1L RNPC3 GABRP MGMT ANK2 KCNK1 SLC15A2 TTC13 FCER1G ARFGAP3 ZNF786 AAK1 FILIP1L MBOAT1 VGLL1 SLC2A3 FAS ADGRL2 DECR1 ALDH1A2 HDAC3 LCP1 CFAP97 TUT4 HSPB1 SULT4A1 BLNK SMAD3 ARPC1A VIT UBE2D2 NQO1 PKIA LTBP4 PGM5 HINT3 AKAP12 PLAAT3 PSRC1 B3GLCT PODXL AIF1 HORMAD1 MFSD6 SCRN1 CDKN1A TCEA3 SLC11A2 CELSR1 TP53INP1 RPL10A COMMD10 CTDSPL ARL6IP5 PHLDA3 MOSPD1 SLC2A2 MAB21L3 MAP2K6 ART3 PLN GPR137C ZNF280C ITPR1 AKT1 ADAM17 CELA2A VLDLR GJA1 NTRK3 BAG3 N4BP1 MAK16 MAP3K2 PRKRA DKK3 POT1 TPP1 IKBIP APOA2 YPEL5 BMPR1B SEPTIN10 PDE5A SNX24 CCDC126 NID2 BAMBI MFAP5 TCP11L1 ATP6V0A1 IPO8 FHL1 PPIG DYNLL2 GABARAPL1
Column: 40104_2021_672_MOESM6_ESM.xlsx-Table_S11_Gene_comparisons-Cuello_et_al_2021_DEGs; 40104_2021_672_MOESM6_ESM.xlsx-Table_S11_Gene_comparisons-Cuello_et_al_2021_DEGs_187

Genes (174): ANGEL2 RGS2 LCP1 AKAP7 PLN MOSPD1 PCOLCE2 CTDSPL ZMAT3 RGS20 CCSER2 MSMO1 PKIA B3GLCT DUSP6 CELA2A SLC2A2 CPNE2 RPL10A KCNE1 PDGFRA GABRP HTR2B DHCR24 PRKRA ANK2 GPR137C HSPB1 TCP11L1 FILIP1L CMTM6 GABARAPL1 PAIP1 PGAP1 SLC2A3 MAK16 PPIG BMPR1B CFL2 PGGT1B BARHL2 F3 BLNK ZNF385D SCO1 SEPTIN10 N4BP1 IPO8 SNX24 KLHL41 TXNDC16 PODXL ZNF280C PDE5A LAMA2 CDKN1A ALDH1A2 ANXA8 DGKA AKT1 VIT CCDC126 SLC15A2 ATP2C2 FAS GOLM1 NTRK3 SNRNP40 PLEKHB1 MAP2K6 METAP1 RNPC3 RBL1 MAB21L3 TCEA3 TPP1 PGM5 YPEL5 MAP3K2 MBOAT1 SRXN1 ARPC1A FOXA2 EEIG2 VPS4B CREBRF MGMT UBE2D2 DGKE CALD1 BAG3 PPP1R3E ITGA2 SULT4A1 HDAC3 NKAIN2 MFSD6 PLAAT3 ADGRL2 AMT SYTL4 PSRC1 DYNLL2 ST6GAL1 APOA2 GCNT3 PMCH PHLDA3 SLC2A12 TRIM21 SCRN1 BICC1 MYC FHL1 GSS HINT3 TGFB1 RASAL2 POT1 AKAP12 TUT4 VGLL1 ART3 BAMBI DNAJC10 SMC1A PPIC SLC11A2 ITPR1 NQO1 CFAP97 GJA1 ARFGAP3 ARL6IP5 RAPGEF1 GPAM VLDLR ZNF786 ADO ATP6V0A1 LTBP4 ITGB1BP2 PAQR8 ID4 NSD1 DKK3 CLDN6 ENPP4 HOOK1 ANKRD33B MRPL15 COMMD10 MFAP5 SMAD3 ACACA DECR1 TTC13 ZC3HAV1 CSNK1G1 RENBP KCNK1 IKBIP UBA3 TP53INP1 ABCA5 NID2 FCER1G THG1L ACER2 ORC3 HORMAD1 AIF1 SLC37A2 ADAM17
Column: 40104_2021_672_MOESM6_ESM.xlsx-Table_S11_Gene_comparisons-CurrentSymbol_from_GeneID; 40104_2021_672_MOESM6_ESM.xlsx-Table_S11_Gene_comparisons-CurrentSymbol_from_GeneID_1; 40104_2021_672_MOESM6_ESM.xlsx-Table_S11_Gene_comparisons-CurrentSymbol_from_GeneID_2; 40104_2021_672_MOESM6_ESM.xlsx-Table_S11_Gene_comparisons-Ssc_Gene_symbol; 40104_2021_672_MOESM6_ESM.xlsx-Table_S11_Gene_comparisons-Cuello_DEG_updated

Genes (47): PODXL DKK3 ZMAT3 DGKA FCER1G DNAJC10 AIF1 GSS CDKN1A PDGFRA PKIA SRXN1 TGFB1 BMPR1B YPEL5 METAP1 CCSER2 IKBIP TP53INP1 TCEA3 EEIG2 ANK2 GCNT3 MYC GJA1 AMT MFAP5 AKAP7 ENPP4 MGMT RASAL2 GPR137C VGLL1 ANXA8 SLC15A2 MBOAT1 NKAIN2 CLDN6 NSD1 SLC2A2 DUSP6 ID4 SLC11A2 MRPL15 GABRP PHLDA3 ITPR1
Column: 40104_2021_672_MOESM6_ESM.xlsx-Table_S11_Gene_comparisons-Common

Genes (1643): SMIM1 GLT8D1 DEPDC7 FAM185A CANT1 CSRP2 ZNF260 AGGF1 NCAPG PURA MCM7 ASS1 ZNF470 EIF4E3 FZD3 GLUL TMEM268 VIM JAK1 FRAT2 RUFY2 USP42 APPL1 HIBADH PAWR ABHD17C TBC1D8 EZH1 DPM1 TOMM70 VCPIP1 LARP1B GSPT1 MAPK8IP1 DNMT3B CDSN CD200R1 VANGL1 HNF1B CITED4 NIPAL1 PUS3 CCNB2 PRTG RANBP1 MDK CHP1 PI4KA MAML2 FNDC3B EPS15L1 SLC10A1 C2CD2 CD86 PPA1 NUCB2 DPPA3 CIB2 DEGS2 SCAMP2 SPIRE1 ALS2 BTF3L4 USP43 MAP3K4 CATSPERG YY1 NPC1 WARS1 MSL1 CDYL2 RTL6 ATXN7 IQGAP2 ITGA5 PHF21A NCOA3 PKP4 RBPJ SPTBN1 RRP1B CPT1A SEC23A LRP1 PTPMT1 NID1 TBCA FUCA2 EPHX1 SORT1 CEP290 FAM204A NOTCH3 TOPORS CASP10 ADAP2 MCL1 CDC42SE2 RDH11 PJA2 ACTN1 IRF2BP2 CPXM1 ATP6V0A4 MGST3 RGN FAM111A ZFAT PARVB TUBB2B PLOD3 SLF1 CNBP OTULIN PLAGL1 RNF19A RFESD RIPK4 BCLAF3 FHL3 PDK3 HEATR3 LRP2 DHX15 NPAS2 RCN2 MCM5 MRPL51 BTBD3 NUAK2 LY6G6C COL4A1 RORA MGAT4B KCTD6 NFU1 DHRS1 RAB3GAP2 NDFIP2 NOSTRIN DAZL SLC39A1 BRD9 EML2 LGALS1 SRC KDM7A KDM1B ACTR8 SMIM10L1 GCSH PPP1R15B PQBP1 AKAP1 UEVLD SYNE2 NFKBIB NANOS1 TMCC3 ZDHHC21 PCNA PTGES POU5F2 RRM2 PTPRF STXBP2 RELCH SETDB2 ABHD18 FBXO5 RAB24 AP1B1 MAPRE2 ESRRB OPTN SKIL GPCPD1 CPSF2 NDUFB10 HNRNPL BIRC5 ITPR3 CNTFR ARAP2 HIGD2A LARP4 PPP1R12B APC PIP4K2A POLE3 AKR7A2 MYBL1 SND1 SFT2D2 NDUFB11 PCGF5 ZBTB37 CCDC85C FUS STXBP3 NAA50 CTSK HMGA1 FYB1 GINS3 DUT FURIN GRAMD1B FAF1 PECR FBXO25 TCF7L1 HERPUD1 PDSS1 RBM39 SLC20A2 E2F8 HSPH1 RBM10 CASD1 SYNGR2 EED CTSV ZDHHC2 STK36 SATB2 PHOSPHO1 CDC42BPB SDF2L1 ASPRV1 IQSEC1 ARG2 MAP1B REXO5 DENND2D ACADM RHOBTB2 CPEB2 FAM8A1 MTFP1 DENND5A ATP6V1C2 PXK GRAMD2B TCN2 SLC66A2 SLC25A11 SPINT1 SLC30A2 PRKCA DNA2 SNX7 HNRNPH2 ENTREP1 PTGFRN KANSL3 ESRRG ZDBF2 DSG3 SYCP1 MCFD2 MEP1B NHERF2 ANKRD1 CSRNP1 HSD17B10 POU2F2 TSC22D2 SMURF1 DAB2 SON GNB2 JPT2 ASAH1 THBD PDXK OXCT1 PABPC4 PEX10 PDE2A OSBPL10 HNRNPF MBNL1 BRMS1L ZBTB20 NDUFAF4 ZNF462 FAXDC2 PLA2G15 CCNI SURF4 PTCH1 PCDH1 MARF1 HNRNPC SCD LRATD2 TRIP11 PAPLN ADGRA3 SH3PXD2A SEMA4C LYAR ANXA3 DHRS11 PANK1 ZNRF2 SH3RF1 GAR1 LMNB2 CD47 GPR160 FADS1 RASA2 SLC26A6 GRB10 MST1R MMS22L ABCA7 GCLM ZBTB26 CHD1L SNX12 PON2 IER3 SEPTIN11 SLC19A3 APAF1 ZBTB8A SEC61A1 GADD45GIP1 STMN1 S100A11 RAB11FIP4 PDHA1 RC3H1 SH3GL1 TXNDC11 GABBR1 TRIO ATXN3 CPS1 BTBD1 MSN ITPRIPL2 GTPBP2 IQGAP1 BLTP2 PLEKHA1 ZMYM6 SLC43A3 HDAC7 NOTCH2 WSB2 FBXW7 DPAGT1 GALNT11 TMBIM1 ILDR1 TWNK HIPK3 CEBPD PLA2G4A SERPINB5 BLTP1 FGFR2 CROT GTF3C3 ZNF322 LASP1 EPC2 DNAJB9 SEMA5A MTA3 OGA DIAPH2 MIMS1 GLRX TFAP2A CLCN5 PCGF3 ATP1B3 MATCAP2 AFF1 BSDC1 DENND5B GART B3GALNT1 RAB21 KIF1B RBM25 CLK1 BTG2 NUMB RCAN3 MICALL2 SPRTN LRRC8E CANX RIPOR1 NAGA UQCRQ SRSF10 MRPL10 ALG13 UBQLN2 NIPA2 DNAJC11 ECE1 STS PARP4 IFFO2 ATP5F1A AKNA PRPF19 DOCK9 SLC37A4 WWTR1 CERS5 CREB3L1 CACNA2D4 CDV3 UBE3B CYBRD1 MYNN TOP1 SFXN1 CAMKK1 SH3BP4 NUP62 ZNF277 ADIPOR2 EIF3B SLC34A2 ATOSA NXF1 VWA5A GCA RBM7 LMTK2 LSM8 SPG11 ACAD10 PLD3 COPG2 ATP6V0D2 MAN1A2 CLIC4 FAM169A SRD5A1 GGCX CLSTN1 PEA15 FERMT1 ATP6AP1 CKMT1A DOP1A NUCKS1 TEP1 BLTP3A RBM4B MON1B PKN1 ABHD6 SORBS1 ELF1 RAB38 ADAM10 INO80 ZNF354A VEZT DOCK5 IKZF2 TFAM STX6 UBE2I SLC35A4 CLDN8 MIX23 KIDINS220 MCM3 ETS1 TAF4B LAMB1 PEAK1 NFKB2 EDEM1 ZNF792 SPSB1 MACF1 DKKL1 SMAD2 SOX17 DHRS4 TBC1D15 UBASH3B PPDPF SMC4 GJB3 PI4K2B ERC1 MAGED1 TTI2 DMAC2 MPP1 CAMKK2 MMP14 FAR1 C3AR1 SUFU EGLN1 CLTA HERC5 ATP6V1E1 MCM4 PPIP5K2 MYCL ERH INTS6 PORCN SGK1 LZTS2 LATS1 FGD4 FBLN2 B3GALNT2 ZFP42 ZNF184 HEXIM1 ME1 LAT STAT5B ARHGEF18 ABRACL TRAF3IP2 CDK12 SPNS1 SINHCAF COASY RHOU NFKB1 POLR2B OXR1 EIF4H PPP1CC ALKBH5 ELF3 RAN ZCCHC14 PTAR1 SNX9 DLGAP5 RUFY3 ZNF384 VDAC1 DZIP3 CAP1 UQCRC2 INCENP HIGD1A JUND DCLK2 ARID4A PEPD CAPNS1 FAM81A ELL2 ESYT2 MIPOL1 KIAA0753 AGPS FTL HBE1 RAB7B BBX SMAD1 ATP13A2 DNAH10 ZBTB34 ATF7IP SH3BGRL3 LARP7 CRYAB MARCHF5 DSC3 TPM3 PRKCI CALCOCO1 KHNYN TRIB1 MYL3 PTBP1 RAB3IL1 KYAT1 PARP9 UBE4B TMEM106B DDX39A DDX19A PIH1D1 MAP2K5 LACC1 PREP MRPS23 REPS2 ZFPM1 MROH1 KATNAL1 ARHGEF2 MAPK6 HNRNPA2B1 EI24 B3GNT2 ZNF703 EXOC1 ZNF644 CTDSP2 ARHGEF5 LMO4 TERB1 SNX2 ZNHIT1 GOLGB1 RHOV RAB3D ACAA2 SIRAL1 YBX3 HTATIP2 NDUFA2 ZNF764 TMEM33 PBLD DDX3X XPNPEP3 CHERP CCNA2 RRP8 LAMA1 OSBPL1A IVNS1ABP CPD KRIT1 PPP3CB AASDH VNN1 MARCKSL1 CDC27 ISOC1 VPS36 SLC36A2 SLC25A13 CEMIP SFPQ LGALS3 DOCK11 UQCRC1 WDR11 BZW1 IER2 LIPE RPN1 KDM5B SERTAD2 PAPPA MYL6 NUCLEOLIN MYL9 ACAA1 ARL4C MDM2 ADAM19 YTHDF2 SERP1 ATP5PD DOCK6 CNOT9 EEF2K ETV3 GK CBLL1 ISG20L2 PFKL SRSF12 ANXA2 ARMCX5 TRPC1 BCAS2 SLC6A8 JMJD6 BCLAF1 QDPR ZBTB2 R3HDM2 AFF4 ZFP62 ADD1 PSEN1 UBR7 RALBP1 LITAF SCEL MYBBP1A CDCA8 STIP1 GPD1L ARRDC4 ETF1 MPZL1 ICMT XRN1 XPC NOP56 HENMT1 TCP11 SSR3 PA2G4 ENC1 SLC39A8 TMX2 KIAA0319L SLC39A4 PTPDC1 SMPDL3A GMNN U2AF2 FMR1NB FGF2 PTPN9 OCIAD2 PFKFB3 YPEL3 ADAMTS9 GSR COQ10B KLF7 KRT7 ARID2 CHD9 MTFR1L CALR DDX42 CPEB3 METAP2 CKS2 LHFPL2 UBE2M TMED10 ZNF207 DIP2B RNF103 UPRT APP PHF11 PPIA INAFM2 ARIH1 NTNG1 BET1L ADK RHOG KCTD10 GOLT1B GIGYF1 GPRC5B CHD3 SERPINE1 POLR2E ORC1 SLC7A3 MIA3 NAA10 TIPARP SLC19A2 SCARB1 PPRC1 B4GALNT3 SPP1 NCOR1 DHX9 SAR1A MRPS6 H1-1 PARP1 VPS13D EIF3A CHD7 KGD4 DACT1 SPTSSA ZBTB25 PRKAB2 CCDC14 NOLC1 RDX ELMO2 FEN1 ACTL6A TKTL1 TRIM10 ACVR1 SWT1 RASGRP1 TCP1 RASSF4 PCK2 ATG2B SUV39H2 PPP5C ACAT2 FYCO1 HCFC1 EZR SPOPL NHERF1 SPTY2D1 STX17 KIF21A HNRNPA3 MAPK14 LPP BID LRPAP1 NCOA4 HSPA8 ARL5A SLC13A4 TIMM50 LIG1 RAB6A HEBP2 R3HDM4 EPB41L4A XBP1 CBFA2T2 ZBTB39 GRK2 HSD17B12 BRD2 MSH3 CCDC68 RNF157 UBALD2 TIMD4 RAB11FIP1 PLEKHG2 CKB UGP2 HABP4 TMED2 C4BPA EIF2AK1 ERMP1 LENG8 MARCKS ZNF33B ZDHHC5 NEDD4L MTHFSD HBEGF SIPA1L1 MLLT6 MYO6 DEPDC5 PPP1R26 RHOD MASTL AIMP2 MAN2A2 FADS2 TG USP53 MICU3 CRABP2 WWC3 ABCB1 MGAT5 HNRNPK PIKFYVE CLDND1 EIF1 DPPA2 H1-2 MCCC2 OSBPL6 PGPEP1 LIMA1 NUDT3 STAT5A CPPED1 DYNC1I2 RBL2 DNAJA1 DCTPP1 GDPD5 CD109 TIMM8B BTBD2 COL17A1 CAST CNOT1 INPP5F KIFC1 REXO2 RIOX1 NHSL3 CYP2R1 ABAT UBE2Q2 GPI DENND4A IL17RD MYEF2 SLC13A5 ASCL2 ANXA7 ZNF182 SLC7A5 CEP68 DEF8 RHBDD1 SERPINB6 CMC2 ODAD3 EIF4A1 APOA1 PRMT1 CHAC1 PLEC REL SHCBP1 SULT1E1 OTUD4 PHGDH SETDB1 AEBP2 NARS1 ANXA1 SLC12A7 ZIM2 NEURL1 SOAT1 HBP1 RBMX ANKRD50 BAD ARHGAP18 AZI2 FCHO2 STT3B TMPO PPM1F ABCC2 PANK3 EWSR1 MAGEF1 MID1IP1 PNPLA6 SLC2A1 IDH3G LDHA PRELID1 LMAN2 SMAD5 MAP7D1 FOLR1 ZNF24 CHRM2 SUOX USP10 HECA STXBP4 ZBTB38 ATF7IP2 PLRG1 KIF3A SLU7 SUGP2 CEBPZ NSUN2 ATP8A1 POLD2 CRKL DYNC1H1 MTCH2 MAP3K5 SLC25A44 KIT MANEAL PMM2 FSIP2 FGFR3 ALYREF LZIC SRSF2 DDX18 PLBD2 IPMK NOP14 PSPH KMT2A CEP85 ECHDC1 LMNB1 ZMYND11 ST6GALNAC4 SCOC PRKCB KATNBL1 SGF29 TRA2B ACSL6 DUSP10 TTN RFFL APOE DNAJC16 MRM3 CAVIN1 NOP2 CLIC6 EPS15 GLA TNFRSF19 ZNF318 ZNF592 EGLN3 GBX1 ARMC7 PYGL SIRT1 SESN2 PGM2 SLC31A1 FN1 TBC1D16 ZBED5 POLB RCAN1 SLC12A6 PIAS4 HSPA12A THNSL1 RALGAPA2 ATP13A3 FTSJ3 RHNO1 TAMM41 PPP1R10 ALAS1 MOSMO DGKH PTMS FEZ1 STYX KIF3C TMEM87B TXN TRAM2 CD55 ADAM33 CERS3 EPHB4 ATP5MG AKR1A1 MIB1 NUP153 PLCG2 PTGS2 KIF11 PGBD5 SCAF4 SCNN1A NT5DC1 POLK PHKB KIF1C ZNF185 SOS2 VPS33B POLE4 AAK1 A2ML1 MRPL18 ORC4 MANF AFG3L2 OAT ATP5MC3 NDUFB6 TUBB4A JADE1 BTG3 PHF3 ATP6AP2 TOMM40 SELENOS TYK2 OVOL2 ABHD4 AAR2 MEAK7 SF1 BCAR1 CNIH1 DHFR NANS CHEK1 RAI14 TIMM8A TIMM13 FAM13B CCDC112 EIF4G2 SLC7A6 SLCO2B1 TECR SLC26A4 HSP90AA1 INPP5D PRRG4 UFD1 DDX39B TPBG SERPINB1 TRIM28 ZFP90 LAMA5 ITGB5 H2AZ1 ESYT1 HSPE1 NOP53 ARF1 LRIG2 CERS6 TRIM33 SSB EVI5 TBC1D13 GHITM HDAC5 CHST14 HOXD1 RASGRF2 KDSR VEGFB PRKD2 GLMP TOPBP1 JUP ZNF674 SRSF1 NASP DYNLRB1 GATA2 PLA2G4F ANXA5 SH3D19 PLCD1 AASS RBM3 RNF130 UFM1 HK2 SMARCA2 TFRC TMED4 WDR72 FOXP1 KLF16 SLC40A1 SLC46A1 DNAH9 ZDHHC4 ARL5B RMND5B PXDC1 TMEM65 ATIC CTSB TPM1 USP1 MSH2 CDC6 COLGALT1 CACYBP ZNF248 SKP2 NME6 ZNF114 NDUFB5 ANO5 TENT5B ATF3 MSRB1 CKAP4 RAB31 JAKMIP3 KIF1A OGT APOC3 PACS1 METTL2A SNX8 TMEM115 DKC1 ITSN2 MLLT10 ATP1A1 USP48 ACTR2 KRT19 YAE1 RSU1 GLO1 ARHGEF16 ARHGAP11A H3C6 MYRF TMEM165 LYRM7 RABGGTB INTS3 NECAB3 RREB1 DDHD2 NDUFA12 SLC20A1 PCF11 MRTO4 NUTF2 FRMD4A ZFP30 DCUN1D3 ARHGAP33 PANX2 SALL4 SLC30A1 MEPCE SLBP RBM19 MAN2C1 NOB1 CAB39 FBXO42 TMLHE SLC25A3 DPH2 SMG1 KIF23 CDT1 SVIL CSTF3 SPECC1L OPLAH RHOT1 G6PD CCDC15 NUB1 ATP5F1C SLC16A14 KLHL8 EIF4G1 ZNF236 WDR76 TNKS2 MOCS1 RHOB CERS2 CHRM4 ARID3B DOCK7 ECPAS ATP8B1 NAV2 HOOK3 RRBP1 S100A10 TP53BP1 SF3B5 ZNF518A TGFBR3 MGAT2 NDUFAB1 SLC25A10 MAP3K20 CHCHD7 TPM4 CSRP1 ZNF296 CASQ2 MAPK3 NCK1 COX7A2L UACA HNRNPM PNPT1 KLF10 GPR137B MYADM SEMA3G LRIG1 MCM2 NOS3 ESCO2 P2RY2 TAF11 CASP8 PHYH BCL2L11 PROS1 CALCRL MTA2 PPP1R18 HDAC1 ZDHHC9 IDH3A ERF TASOR MACC1 ATP5ME PKD1 TNFAIP1 ACYP1 MRPS12 ASPNAT FAAH DPRX CDK6 SLC38A2 IGF2BP1 TAGLN2 SMTN ALG5 CDS2 BRI3BP RHPN2 PPP4R3A RSL24D1 RPAP2 EIF2B5 ARHGAP17 UBE2S ARL8A TNFRSF21 CHMP2B SLC6A9 TMEM86A KLF17 IVL ZNF76 ILF2 TGDS WDR7 SUSD2 NME2 MYOF ZNF484 ADI1 AP2B1 PIGH MIEF1 PPM1H C1QBP METRNL SRSF5 PPP1R14B LGALS8 ERBB4 ARL14EP SLC1A3 RANGAP1 KCNG3 UCHL1 LGALSL ENOPH1 ALAD PXMP4 CARNMT1 PMEPA1 SRSF6 SART1 MKNK2 H2BC5 ZNF529 MRPS30 TXLNA TIMCC UQCC3 RBM47 FAM3C PIM2 TGFBR1 TXNIP LRRC58 CCNT2 DYRK2 NSA2 TOP3A CD81 SLC22A5 LRRC59 TOP2A PAICS TMEM109 CUBN DARS2 ZNF800 ALDH7A1 SLC41A2 UBA6 LYN TRPV2 HOOK2 FH METTL21A NICN1 ATP5F1D RNF122 TBC1D2 ENGASE ARL8B YPEL2 KLF4 SMCR8 TIMM21 GADD45B CTSD UNC119B KPNB1 ZYX TJP3 PLCB3 HYCC1 ARHGAP5 DLC1 DUSP11 BAK1 BEND3 ANKRD52 HMGN2 DDOST PELI2 EMP1 M6PR MRPL12 CDK4 MAD2L1 DBT AKIRIN2 NDC1 UBE3C ABTB1 TLN1 GPATCH2 SLC37A1 NFAT5 LGR4 SH3RF2 SPART CHAF1A IRF6 SMIM13 MESD ARRDC3 RRS1 PYCR1 MCM10 PLBD1 PTPN13 GOLGA1 MYH9 USP30 SLC28A3 LCT SLIRP DAB2IP LAMB3 FBLIM1 PTPN11 RPRD1B TENT2 SLC25A5 TMSB4X NPHP3 MPC1 PHKA1 MRPS22 SNRPB ATP2B4 NFYA EIF5A VPS13A TMEFF1 TATDN3 GLRX5 EPPK1 MAP4K4 SUPT4H1 PRDX6 HIP1R MARK4 RTRAF TOMM5 HPRT1 CKS1B LDHB TBC1D9B DIS3L ARID1A KLK12 PCYOX1 RALB RBBP7 SELENOF RCSD1 OSTC SIX4 RAB3B LAMC1 LARGE2 CNN2 TMEM63B TTK NOP58 TSR2 SNX18 TP53BP2 HP1BP3 ZNF514 PAIP2B EXOG AP3D1 CDC42EP1 CHMP3 CCNB1 PIK3CB LPGAT1 THAP5 POLE TACC1 BRIX1 WDR48 ARMCX1 PRELID3B ARHGAP29 SRM IPPK DLG3 COA7 ABHD14B AGPAT5 RBM4 SPRY4 USP54 CLUH RALGDS DOCK8 OAS2 MRM2 CAMK2D HSPD1 ACTA1 CNKSR3 NTPCR LAMB2 BTRC ABCA12 ARL4A TSR1 COPZ1 GABPA GINM1 ABR EMG1 FAM20C PXYLP1 SMC2 CRISPLD2 MYO1D G3BP2 TMED8 SH3BP5 RFWD3 ETS2 HMGB3 UBR5 RWDD1 AAMP TINAGL1 LAMC3 BNIP3 ETNPPL EVPL TRIM15 SACM1L CDCP1 CHCHD4 SMPD3 DNPEP BHLHE40 KMT2D SLC3A1 RAB32 RAP1A MAGI1 MSX2 PHOX2A SEC24A MARCHF8 CRIM1 ALCAM RNPS1 LSM11 H1-5 VAT1 UBAP2L MYH14 RDH10 UBE2G1 EBNA1BP2 NRP1 ZNF239 SLC7A7 GPR143 ATP5MC1 MCPH1 CASS4 AQP9 MCRIP2 ZC3H6 RIN3 TM4SF1 RAB1A SLC25A30 ZNF197 KIF13A USP36 GALNT3 ZNF142 AOPEP TRIAP1
Column: 40104_2021_672_MOESM6_ESM.xlsx-Table_S11_Gene_comparisons-Unique_Almi

Genes (127): ABCA5 IPO8 SNRNP40 RGS2 HDAC3 RAPGEF1 UBA3 PPP1R3E SNX24 MAP3K2 COMMD10 DGKE THG1L SEPTIN10 TTC13 GABARAPL1 PGM5 PLN PPIG SCO1 SYTL4 DYNLL2 PDE5A ARFGAP3 CTDSPL PAIP1 SLC2A12 POT1 ATP2C2 HOOK1 ZC3HAV1 UBE2D2 SULT4A1 ORC3 CCDC126 KCNK1 ACACA HTR2B HORMAD1 ARPC1A B3GLCT ARL6IP5 TPP1 LCP1 LAMA2 ACER2 PGGT1B TCP11L1 FILIP1L MFSD6 SMC1A CELA2A PRKRA ALDH1A2 ANKRD33B ANGEL2 MSMO1 AKAP12 ZNF280C VPS4B MAB21L3 SLC2A3 TUT4 KCNE1 N4BP1 PGAP1 ITGA2 AKT1 VLDLR PMCH ST6GAL1 NTRK3 ADAM17 RENBP RPL10A RBL1 CPNE2 BICC1 PCOLCE2 PPIC ADO ADGRL2 BAMBI CFL2 PLEKHB1 KLHL41 GOLM1 PLAAT3 TXNDC16 NID2 ATP6V0A1 SLC37A2 PSRC1 RNPC3 PAQR8 CFAP97 FAS GPAM DECR1 ZNF385D FOXA2 HSPB1 SMAD3 MAP2K6 RGS20 DHCR24 ZNF786 F3 BARHL2 BAG3 LTBP4 BLNK MOSPD1 FHL1 CALD1 NQO1 ITGB1BP2 HINT3 VIT ART3 APOA2 CMTM6 CREBRF CSNK1G1 TRIM21 MAK16 SCRN1
Column: 40104_2021_672_MOESM6_ESM.xlsx-Table_S11_Gene_comparisons-Unique_Cuello

Genes (161): FAS N4BP1 SLC11A2 FILIP1L NTRK3 SRXN1 AAK1 GPAM ADGRL2 FHL1 EEIG2 HDAC3 TUT4 MFSD6 AKT1 ART3 DECR1 SNRNP40 ID4 PAQR8 ZNF786 UBA3 B3GLCT NKAIN2 MAP2K6 ARL6IP5 FCER1G ANKRD33B CALD1 ADAM17 DYNLL2 FOXA2 TP53INP1 BICC1 MAP3K2 BAG3 TTC13 GSS TRIM21 DGKE PPIG TCEA3 DUSP6 ITPR1 SLC15A2 MOSPD1 SYTL4 SMAD3 PMCH ZC3HAV1 IKBIP METAP1 ZNF280C BMPR1B DKK3 IPO8 PLN AMT AKAP12 ANK2 ITGA2 THG1L MRPL15 SLC37A2 ANXA8 RGS20 ZNF385D TXNDC16 PRKRA PGAP1 RENBP GCNT3 POT1 DGKA CMTM6 HOOK1 CFAP97 MGMT AIF1 CELA2A RGS2 ENPP4 PHLDA3 VLDLR APOA2 BAMBI RNPC3 PLEKHB1 SLC2A3 SNX24 CLDN6 RPL10A ACACA PKIA NID2 GOLM1 SULT4A1 HORMAD1 HTR2B CREBRF DHCR24 HSPB1 AKAP7 ADO CELSR1 KLHL41 MAB21L3 YPEL5 TPP1 ANGEL2 PGM5 SCRN1 F3 PDE5A CDKN1A NSD1 TGFB1 LTBP4 KCNE1 COMMD10 MYC ACER2 GABRP BARHL2 GPR137C BLNK HINT3 MBOAT1 VIT ALDH1A2 VGLL1 ARPC1A MFAP5 ARFGAP3 MAK16 PSRC1 ITGB1BP2 PCOLCE2 CTDSPL RAPGEF1 ST6GAL1 PAIP1 PODXL GJA1 UBE2D2 ZMAT3 KCNK1 MSMO1 ATP6V0A1 CFL2 TCP11L1 DNAJC10 RBL1 ATP2C2 NQO1 SLC2A2 PLAAT3 SLC2A12 CCDC126 GABARAPL1 LCP1
Column: 40104_2021_672_MOESM6_ESM.xlsx-Table_S11_Gene_comparisons-Cuello_et_al_2021_DEG

Genes (125): MFAP5 MYC SMC1A RASAL2 PODXL ARL6IP5 SLC2A2 GCNT3 DNAJC10 SEPTIN10 AKAP12 RBL1 DKK3 SRXN1 DUSP6 ITPR1 CDKN1A EEIG2 MAB21L3 SLC2A3 CLDN6 IKBIP SCO1 AMT ITGA2 SNX24 GSS GPAM GABARAPL1 VPS4B RNPC3 ARPC1A ADAM17 CALD1 ADGRL2 DGKA UBA3 TCEA3 SNRNP40 SLC37A2 MAP3K2 PGGT1B HINT3 POT1 CCSER2 BLNK ID4 ORC3 SLC11A2 N4BP1 LTBP4 HOOK1 FCER1G COMMD10 PKIA SMAD3 GABRP MBOAT1 METAP1 TXNDC16 THG1L PDGFRA ANKRD33B HDAC3 NKAIN2 VGLL1 CCDC126 ANK2 MAK16 GPR137C ZNF385D ATP6V0A1 MRPL15 CSNK1G1 ARFGAP3 CFL2 MGMT BMPR1B ZMAT3 ADO SLC15A2 UBE2D2 TP53INP1 RPL10A ZNF280C CREBRF PAIP1 CFAP97 TUT4 ANGEL2 BAG3 ZC3HAV1 RENBP IPO8 ACACA MSMO1 APOA2 NTRK3 ANXA8 PHLDA3 RAPGEF1 GJA1 PGAP1 AIF1 CTDSPL FAS PAQR8 NSD1 PPIG AKAP7 TPP1 DHCR24 TGFB1 F3 TCP11L1 FILIP1L MOSPD1 CMTM6 ENPP4 YPEL5 HORMAD1 AKT1 DYNLL2 TRIM21 PSRC1
Column: 40104_2021_672_MOESM6_ESM.xlsx-Table_S11_Gene_comparisons-Common_1

Genes (49): TTC13 DECR1 ART3 FOXA2 HSPB1 PCOLCE2 ATP2C2 ZNF786 VLDLR DGKE LCP1 RGS2 VIT ALDH1A2 CELA2A CPNE2 ITGB1BP2 PLEKHB1 KCNK1 SLC2A12 PLAAT3 GOLM1 SULT4A1 ST6GAL1 PGM5 RGS20 PDE5A BARHL2 PRKRA SYTL4 PLN PPP1R3E PPIC KCNE1 HTR2B NQO1 PMCH BICC1 LAMA2 ABCA5 FHL1 MFSD6 NID2 B3GLCT SCRN1 ACER2 BAMBI MAP2K6 KLHL41
Column: 40104_2021_672_MOESM6_ESM.xlsx-Table_S11_Gene_comparisons-Unique_Cuello_DEG

Genes (20): CALD1 BMPR1B MBOAT1 GABRP GCNT3 CDKN1A APOA2 TXNDC16 NKAIN2 DKK3 PDGFRA ANXA8 SRXN1 TGFB1 GABARAPL1 YPEL5 GPAM AMT SLC2A3 DGKA
Column: 40104_2021_672_MOESM6_ESM.xlsx-Table_S11_Gene_comparisons-Common_20

Genes (7): GAPDH SOD1 HSPA1A BAX BCL2L1 POU5F1 SOD2
Column: 40104_2021_672_MOESM6_ESM.xlsx-Table_S11_Gene_comparisons-Castillo-Martin_et_al_2015_qPCR

Genes (174): ARRDC4 DNM3 TAC1 TLR4 TCTA SSBP4 LHFPL2 CPS1 ENPP1 PCP4L1 KRT32 PGM5 STC2 FSIP1 EGR1 GDF15 PRSS23 FYN NPHP1 CCN2 TXNIP SLC36A2 ELL3 SCN3B SAXO2 DUSP6 PTHLH BDNF SLPI SLC26A2 EPHX1 SVIL GTF2A1L PDK4 TBX6 EVL PAM MKX RNASE12 ACBD4 CA1 GATM EDN1 SLC7A5 APOA1 ACTA1 ALDH1A1 ENTREP1 SRARP BHLHE40 FAM237B SLCO1A2 ELAVL2 CALML5 FGB TLR2 BAD CHRNA5 AKAP6 ARRDC3 PLPP1 CHAC1 CLIC2 SACS FGF21 PNLDC1 RGL1 DDX25 PLAAT3 MAP2K3 SLC15A1 EDDM3B ZNF461 ETNPPL SLC7A11 S100A4 RCAN2 CAVIN2 SCTR MYBL1 CD68 TGM5 TRIM29 TSPAN2 STK31 SERPING1 C19orf44 GABRB3 ZFP36L1 TPM2 ITIH1 WNT10B TAF7L NMB GORASP1 FABP5 SLC7A1 P2RY14 SLC10A1 MAMDC2 KLK7 ERBIN FBLIM1 STMN2 TSC22D3 LSMEM1 TMEM139 UCHL1 LURAP1 ASPN TCEAL7 ELOVL2 DHRS3 AGPAT3 ZNF287 REEP1 TMC1 TNN KRT5 KLF10 PHLDA3 TERB1 F2R ICAM2 UBE2S SHISA2 NAGLU CYP1A1 CCND2 ABHD14A EMP1 ADGRE3 MIDEAS CNP ISYNA1 ART3 LIMA1 ZSCAN30 EML1 CHODL NQO1 E2F8 SCIN GRIP1 MFSD2A ADRB2 FAM114A1 PRKACB H2AC25 LDHB CCL1 ALB CELA2A PECAM1 PAIP2B SYNPO2 ZPBP2 LUZP1 GLRB ZPBP PIP4K2B KRT7 MAGEB3 SLC1A4 CCDC175 GULP1 S100A5 SLC66A3 RNASE1 SERPINB8 EPOR CCL27 NTRK3 PECR
Column: 40104_2021_672_MOESM6_ESM.xlsx-Table_S11_Gene_comparisons-Zhang_et_al_2020; 40104_2021_672_MOESM6_ESM.xlsx-Table_S11_Gene_comparisons-Zhang_et_al_2020_1

Genes (30): ARRDC4 SVIL UCHL1 UBE2S LHFPL2 CPS1 PECR SLC7A5 KLF10 SLC36A2 E2F8 BHLHE40 EMP1 EPHX1 TERB1 ETNPPL PAIP2B TXNIP FBLIM1 ACTA1 KRT7 APOA1 MYBL1 CHAC1 LIMA1 LDHB ENTREP1 ARRDC3 SLC10A1 BAD
Column: 40104_2021_672_MOESM6_ESM.xlsx-Table_S11_Gene_comparisons-Common_in_Almi_Zhang_30

Genes (45): ANK2 FCER1G GABRP RASAL2 GSS CLDN6 DGKA CDKN1A PDGFRA METAP1 AIF1 MYC MGMT NSD1 VGLL1 MBOAT1 BMPR1B SLC11A2 ITPR1 MFAP5 SLC2A2 DKK3 PODXL SLC15A2 TGFB1 ENPP4 EEIG2 IKBIP ANXA8 PKIA ZMAT3 ID4 TP53INP1 GCNT3 CCSER2 AKAP7 YPEL5 GJA1 MRPL15 NKAIN2 DNAJC10 SRXN1 AMT TCEA3 GPR137C
Column: 40104_2021_672_MOESM6_ESM.xlsx-Table_S11_Gene_comparisons-Common_in_Almi_Cuello_47

Genes (5): NTRK3 NQO1 ART3 CELA2A PGM5
Column: 40104_2021_672_MOESM6_ESM.xlsx-Table_S11_Gene_comparisons-Common_in_Cuello_Zhang_5

Paper: PMC8932223 (part 5 of 6)
